Paper: PMC13530396
Gene lists read by software from the paper's tables and supplementary files (Rummagene). Names were converted to human gene symbols, whatever the organism studied; row order is not kept.

Column: RMB2-25-e70093-s001.docx-0-Gene
Genes (5): G0S2, ABHD5, PNPLA2, GAPDH, HILPDA
